Paper: PMC13597058
Gene lists read by software from the paper's tables and supplementary files (Rummagene). Names were converted to human gene symbols, whatever the organism studied; row order is not kept.

Column: v1.xml-TABLE_1-Primer_name
Genes (6): CA14, CDK1, GAPDH, GRIA2, KDR, PIP5K1B

Column: v1.xml-TABLE_2-Receptor; Supplementaryfile1.docx-2-Target; Supplementaryfile1.docx-3-Target
Genes (5): CA14, CDK1, GRIA2, KDR, PIP5K1B
